Source: Rummagene, which extracts columns of genes from supplementary tables. Genes are given as human symbols even where the study used another organism, and not in the table's order.

Genes (22): AGRN, CDH5, CHDH, EGF, ERBB2, ESAM, F11R, FN1, GRN, IGF1, MPZ, NAMPT, NCAM1, OCLN, PECAM1, PSAP, PTN, PTPRM, SEMA3F, VEGFA, VSIR, VTN
Column: ALZ-20-5311-s017.xlsx-Sheet1-Unnamed_19

Genes (19): AGRN, CDH5, CHDH, ESAM, F11R, FN1, GRN, IGF1, MPZ, NAMPT, NCAM1, OCLN, PECAM1, PSAP, PTN, RNASE2, SEMA3F, VEGFA, VTN
Column: ALZ-20-5311-s017.xlsx-Sheet1-Unnamed_30

Genes (22): AGRN, CDH5, CHDH, EGF, ESAM, F11R, FN1, GRN, IGF1, MPZ, NAMPT, NCAM1, OCLN, PECAM1, PSAP, PTN, PTPRM, RNASE2, SEMA3F, VEGFA, VSIR, VTN
Column: ALZ-20-5311-s001.xlsx-Sheet1-Unnamed_8

Genes (20): AGRN, CDH5, CHDH, EGF, ESAM, F11R, FN1, GRN, IGF1, MPZ, NAMPT, NCAM1, OCLN, PECAM1, PSAP, PTN, PTPRM, SEMA3F, VEGFA, VSIR
Column: ALZ-20-5311-s001.xlsx-Sheet1-Unnamed_19

Genes (27): AGRN, APP, CDH5, CHDH, EGF, ENTPD1, ERBB2, ESAM, F11R, FN1, GRN, IGF1, MIF, MPZ, NAMPT, NCAM1, OCLN, PECAM1, PROS1, PSAP, PTN, PTPRM, SEMA3F, TNFSF12, VEGFA, VSIR, VTN
Column: ALZ-20-5311-s001.xlsx-Sheet1-Unnamed_30

Paper: PMC11350029
